Paper: PMC10039923
Source: Rummagene, which extracts columns of genes from supplementary tables. Genes are given as human symbols even where the study used another organism, and not in the table's order.

Column: 41536_2023_290_MOESM2_ESM.xlsx-SMG_DEGs_only-Gene
Caption: pseudogenes were overrepresented among downregulated genes and were removed from heatmap (see Supplementary Data **1**)  Supplementary Data 1 - Differentially expressed genes
Genes (1067): TUSC3 ADGRE1 GOLGA7B MCC CFI FAM135B SEPTIN5 PCSK2 MN1 RGS22 GPC1 SFRP4 TTN CYP4X1 CHODL MDGA1 NKX3-1 GPSM1 DSC3 CMA1 AGR2 FAM180B GRIN2A NALF1 EXOC3L2 ADAM23 AHDC1 ABCG1 RALYL DNAH11 IGFBP2 SYT7 ID4 CCN5 CD300LB H2AC12 REEP2 BNC1 SOX6 PGF SERPINA5 ABCA4 TWIST2 ARHGEF4 PRAM1 EGR3 MYOCD MRAP2 AP3B2 GPT LGR5 GALM BICC1 SACK1F PDIA2 FERMT1 RAB4B CDH15 LRRN1 NLGN4X CDH1 SDC1 CD248 GRIN2C TBL1Y FAM131B PKIB FZD1 DCHS2 CADPS CRABP2 H4C13 CLDN11 ETV5 ITPRID1 RASL10B GLT8D2 SLC16A7 TIMP2 TINCR HEPH EPCAM EDIL3 LILRA2 CPA3 CIART DEPDC7 TSPAN18 GPX3 TMPRSS4 TSHZ3 DGKI PRRT2 ADAMTS8 BTBD19 LYPD1 JAG1 GRIP2 PLXNA4 SOX9 ZMAT3 GRAMD2A B4GALNT4 MPV17L VSNL1 MCHR1 BNIPL FOXD3 PCDHB7 AGT ASPN MXRA5 ADGRL3 TMEM63C IGF2 IRX1 SEZ6L2 SPATA21 ASPA GPR83 ANKRD55 NUMBL SULF2 JAG2 LBP CYP19A1 SYNPO ART3 FAM107B SNX31 B4GALNT3 KCNE1 DRC11 ENTREP1 FREM1 DLGAP1 EPHB3 PLXDC1 ZFP69B OLFM4 CCNB1 DDX25 ATP8A1 LRRC71 KCNMB4 CDKN1A TMPRSS11E RXRG SFRP5 SOD3 CAMP BRSK1 SMAD6 TNFRSF9 PCDH10 CFB COL9A2 PDE10A RGS6 CYP27C1 EEF1A2 FOXI1 LCN1 ANXA1 F2RL2 COX14 SLC1A7 SEMA3B NCAM2 GPC3 CCN4 CCDC9B FCER1A KIF12 PLA2G2D C14orf180 ALDH4A1 CMTM5 AXIN2 SLC7A2 CHST3 NXPH1 COL20A1 GLI3 SYT14 STK32A RPL39 UNC5B MMP9 PTGFRN GATA2 ST6GALNAC2 IL13RA2 HEPACAM SPTSSB FOXQ1 CLEC11A SPRY4 HSPA12A SHC4 IRX4 H2AC8 ASCL3 ELAVL2 TRIM29 PRB1 SKIDA1 VSIG2 PPP1R14C ZNF385A UNC80 KL CCDC15 BMP7 IGSF9 SLC22A31 EXTL1 KY CACNA1E SPOCK1 HSD11B2 PRB4 CFAP300 CLDN1 LAMA2 NRG3 HEY2 SSC5D RORB IER5L RASGRP4 LOX MST1R CHRNB2 PCDHB16 PLA2G4F SULT4A1 NOMO3 RIPOR2 GPR173 PTN SNAI1 ECRG4 ZNF114 MTARC1 ERICH3 LAMC3 LAMB3 GBP6 TSKU H4C2 PDZRN4 L1CAM ACTBL2 RAB38 PHLDB1 PTGIR RUNDC3A TBX18 OLFML2B SCGN BPIFB1 ANXA8L1 DBX2 EGLN3 CIT SOAT1 MPIG6B MSTN ADGRB2 SPINK5 PRR29 FIBIN PRSS22 KIAA1549L IGFBP7 VDR H3C7 COXFA4L2 SCARF2 MMP7 CRISPLD1 SLC12A2 RHOV ABCB5 DUSP4 RFLNA IGFBP4 PRRG3 NR2F1 ACVR1C BMX IFI6 THEM5 CTNND2 CDH6 H3C2 CLDN10 LSAMP SSC4D CNTN6 DNASE2B MIA ADAMTS15 H4C8 HGD FBXL7 PLP1 TM7SF2 CX3CR1 IL17RD INSYN1 C6orf58 CEL DCN FMOD BSN ADGRB1 ADH4 IFI44L KIF5A KLF15 NPR3 SNX22 VCAN P2RY2 KRT19 NKD2 OCA2 DEFB1 SYT8 ITGA7 CAMK2B MMRN1 NT5E EDARADD TMEM108 EXPH5 ESPN TREX2 RAD51B PCOLCE CD109 CPXM1 STMN2 ZNF728 ANXA8 APOC1 NDUFA2 ZNF385B OLFML3 CYP24A1 SPINK6 SLITRK2 MMP2 GDAP1L1 SPARC CA12 SORCS2 ARHGEF15 CD300C ALPL KRT81 HTRA1 GLI2 GUCY1A1 NCAPG MBOAT2 TDRD1 IL33R AARD SCEL IRX2 TGM5 SMIM31 ADAMDEC1 GATD3 RADIL GPR26 KBTBD12 HSPB1 FTH1 KCNA5 SLCO5A1 SUSD4 SCN2A IRX5 PLPPR4 PTCHD4 TNNI2 CXCL14 LRRC39 CRLF1 BUB1 LCN2 CCR5 CCL28 H2BC11 PWP2 TENM2 EMILIN1 CCNA2 ETV4 GPR153 DIO3 ELN MAMSTR COL4A6 SPC25 MROH9 BGN PHEX CCDC74B SH3PXD2B KLK5 CDH11 MPZL2 RIMS4 PLAT SLC4A11 GALNT12 PRELP SSUH2 SLC38A11 SLC29A4 ADRB1 NANOS1 ADAMTSL1 WTIP SRPX2 STOX1 TMEM40 BCAS1 TENM4 COL17A1 NEGR1 RND2 CHSY3 KLF2 H3C3 MICALL2 TMEM132C CILP SIRPG MFAP4 ISL2 DOC2A KLK7 BOC MYOM3 KCND1 SCN3B B3GNT3 SLC30A2 CLEC4F PMP22 MOGAT2 H3C12 MSLN NRCAM PAK5 PPM1E SNAP91 PTGES IGSF3 ROR2 RNF150 IRF6 PAPPA GSTA1 DOK5 SCNN1B FURIN CASKIN1 CCDC170 KRT15 GCSAML CDH24 CA3 SAA2 MEIS3 EDA2R NTRK2 ITGA3 NOTCH1 EVA1A SUSD2 GRHL2 ESM1 PRR16 PCDHAC2 GPR87 NLGN2 AADAT ELAVL4 KRT5 ADORA1 FNDC1 PLK3 BPIFA1 RIPK4 EHF PNPLA3 EDNRA RGS11 AQP4 ABCC6 SCG2 LAMA1 CAPNS2 LUM IL1RAPL1 CYP2S1 COMP CNTN2 SOX11 ADAMTS3 CLCA2 GNA14 CTPS1 BCL2L14 SEMA3D FSTL3 AMACR PLCD4 H4C4 CACNA1G PLXNB1 TBX2 DNA2 FCRL6 EPS8L1 PLCXD3 EGR2 CPXM2 A2M OPRPN OXGR1 PNMA2 ANGPT4 CACNB1 H1-5 GIPC2 ST6GALNAC5 CITED4 THBS4 PKD1L2 CFHR3 TNFRSF10C FJX1 PCDHB2 PKDCC XKR4 PDE1B MNX1 CHI3L2 SPATA9 ADGRF1 SLC6A4 SCNN1A TGFB3 CSMD1 SERPING1 CA4 PDGFRB PPFIA4 SLC6A20 DSP RTL5 GLDN EPHX3 FRMPD2 ADORA2B NOX4 DLG4 MEOX1 SOSTDC1 TNFSF15 RBM20 CALML3 CCDC74A ALDH1A2 PAX9 ATP2C2 NCCRP1 KCNK2 FGFR1 UGT2B7 C8orf48 TFAP2A PKP1 MYADM SAA1 ACSM6 TRABD2B TFAP2B NACAD RBP7 PWWP3B TSPAN8 NRARP B3GNT8 C1S SELP HIC1 PSCA SRL CYP1B1 ATP6V0A4 MRO NTRK1 OMD HUNK MUC5B GNAO1 NUAK2 FGF10 MRGPRF SLC26A4 SMIM10L2A PRR4 FAM151A SGCD FBXW12 NALCN COL18A1 FBXO2 SLC39A2 KCNJ11 OTOGL C11orf16 PDK4 COL16A1 GRIK3 C16orf89 KIAA1755 SACK1B NECTIN1 NRP1 TFAP2C TMEM213 DCX PLA2G2A CLUL1 DMRTA1 BHLHE22 H2AC4 ADH1A NCMAP ALX4 ITGA2 SMAD9 MGAT4C B3GAT2 BLACAT1 DZIP1 MYEOV MT-ND6 DNASE1L3 APOD LHFPL1 GABRP RASSF6 ITGB3 P3H2 SCN2B SLC6A6 ATP10B HES4 ATP1A2 ARHGAP23 PLK2 KCNS1 SRPX SULT1C2 CORO2B ECM2 SCN7A SYNC AKR1C3 NKAIN2 CA10 TACSTD2 ECM1 DKK3 GALNT16 INSC SLC5A4 GFRA3 NTM H4C6 HEPHL1 LETM2 CDK1 RAB15 RASSF9 LTBP2 CDH8 SERPINB2 EDAR ADCYAP1 FBXO32 PLEKHG1 CDH13 ITGB6 CDH3 PPP4R4 ADGRD2 UNC13C XG PCDH19 LZTS1 POSTN TRPA1 SLC9B2 TRIM36 IQSEC3 CAPN9 INSRR AOC3 CXADR COL7A1 ROR1 IGSF1 GDF15 SVEP1 LANCL3 GPM6B AMPD1 ANPEP C1orf116 KCNK5 NRXN1 CAPN5 CHRDL1 GJC1 FAM180A PROM2 LOXL4 TFF3 CDK15 ACAN ATP6V1B1 TRPV4 TTYH1 FGF1 AJUBA FAM181B TP73 OLFML2A PSTPIP2 CAPN13 GSDMC ADAM22 KLK6 YPEL4 DPYS PRDM16 RIMBP2 RAB44 SLC35F1 TM4SF18 IFITM10 DSG1 FGF7 NRXN2 FDCSP TRARG1 SIRAL2 FABP7 VIP PCDHGA2 B4GALNT1 MGAM2 PODN DSCC1 SFRP1 GPX2 COL8A1 FMO4 PADI2 HAP1 NOSTRIN MYBL2 RHBDL3 CCDC89 NHSL2 LEPR CSN3 NID2 CCDC8 VWCE SORCS1 SERPINF1 CTXN3 TSPAN11 SUSD5 CALCB KLHL30 BRINP3 ST8SIA6 SFRP2 MUC20 MEX3A S100A14 TCF7L1 AMTN TFAP2E USP2 TMC2 PLCH2 ABCA13 HFM1 PDE4C PEAR1 SPP1 GDF10 AGRN CXCL12 TCIM KCNE4 BARX1 GPR27 TPSAB1 LRFN5 GAS7 IFI27 NFATC4 LTF RARRES1 TMEM178A CHST6 CP GRIK2 SEMA3E GLYAT CPS1 GLYATL1 ZBTB7C DLGAP2 CCL20 CPA4 ISYNA1 LMOD3 KRT6B CDH19 MID1 PRKACB RGS13 H3C8 ADGRA1 XDH THY1 MMP12 RGS4 HEPACAM2 WNT7B RASSF10 PLEKHG4B ENPP3 MTSS2 PLCD3 TMC7 CXCL9 MT-ND5 COL4A5 ASTN1 ARSI STEAP3 FHL1 LILRA1 C1orf226 SULT2B1 DGKB PRRX1 CFH FAM241A PMP2 GPR37L1 MAP1A NLGN1 IER5 TOGARAM2 ITGA10 SEMA6D PCSK5 TP53AIP1 APOBEC3A DKK2 MARVELD1 ISM1 SCGB1D2 ABI3BP SHISAL1 DACT1 CBX2 CTSV TMPRSS11D CCDC3 SLCO2A1 PITX2 PI3 NGFR KIFC1 ACSBG1 FBLN1 ADAM33 LOXL1 PROM1 EIF2S3B PLA2G3 VTCN1 HES2 PNMA8A SHISA2 BBOX1 CCL22 BIRC5 SNAP25 ABTB3 SLC5A5 DCLK3 RHOJ BEND6 RIN1 APOBEC3C TAS1R3 CCL18 LY6E LAMC2 MFGE8 SLC4A3 LAMP5 PRB2 RANBP3L HSPB6 FAT2 ZNF469 B3GNT7 ELFN1 MDK SLC7A14 CFAP144 ZNF536 TP63 H4C3 METTL24 VIT MRPL54 PRIMA1 SHISA9 NID1 PI16 FGFR3 SDK2 FMN2 ICAM5 ENPP5 PAQR6 FAM227A ZDHHC23 PGBD5 NCAM1 SLC18A2 SLC5A7 ERN2 DSG3 OXTR FRZB MRC2 HDC COL23A1 C1QTNF2 CAPN6 HAS3 IDO1 FCN2 CHEK1 PDE3B PTPRN2 NES CYP26B1 PAPPA2 SPON1 SERPINB5 TFCP2L1 CGREF1 MDFI XKR9 GPRC6A IL4I1 HP SOWAHD REM1 FHL5 MASP1 SGK2 MAB21L4 SCGB2A2 MAB21L1 SMPX LHX8 TGFB2 OGN RFX8 LCNL1 EDN3 GJB5 TNNT3 SSTR2 DACT3 MCAM KCTD1 FMO1 COL6A3 THBS2 EFNB3 H2BC13 LRRC10B EPHA5 FN1 SLC35F3 PPP2R2B CASQ2 SLC52A1 SCD5 CRTAC1 GLP1R MMP11 MMP16 H2BC17 WDR72 SULT1C4 TNFRSF21 TMEM52 OPCML KCNJ12 SNAI2 MUC4 PTPRZ1 PRSS12 PTH1R CYP4F3 FKBP10 GALNT17 LRATD1 C1QTNF12 NIM1K SCUBE2 FMO3 PTK7 CHADL ST6GALNAC1 COL5A2 ATP6V1C2 DCD PTPRQ PTPRD E2F7 AEBP1 KIT NCEH1 CX3CL1 WFDC2 NGF DLX5 ADGRA2

Column: 41536_2023_290_MOESM2_ESM.xlsx-PG_DEGs_only-Gene
Caption: pseudogenes were overrepresented among downregulated genes and were removed from heatmap (see Supplementary Data **1**)  Supplementary Data 1 - Differentially expressed genes
Genes (1160): KIF19 ABHD17C GAS2 GRIK3 B4GALNT3 FUT6 PLA2G4A DMRTA1 SRPX PCSK2 FOXP2 GSTA1 ADH1C FIBIN TFAP2C ALOX12 CFH F2R CYGB SERPINB2 EPHB3 RGS22 ADM TNNI2 LMOD3 MEGF10 PFKFB4 FSCN1 SLC6A2 CASQ2 NLGN1 GPM6B SSPN GPR173 CCN4 CD300E DCDC1 ANKS1B ALAS1 SH2D4A GCNT1 LCN2 TGM5 LAMC2 HBA2 PNMA2 HS6ST1 EMP3 FEZ1 BPIFB2 LAMA1 TSKU PI16 SLC25A18 KL CTSK TCEAL7 NPTX2 STOX1 CDKN3 CAPG ABCC6 ANK1 S100B TMEM176A ATP2C2 ADCY3 JAG2 COL18A1 LAMA2 KIT SFRP2 SCD5 C18orf21 KLK10 BAX MT1E GBA3 MYBPC1 COL12A1 DDIT4 PNMA8A DACT3 SLC5A8 SERPINA5 SCGB2A2 ABCC2 CAMP IRAK3 PTPN13 DPEP1 FCN2 PRR29 APOD KRT5 CHST3 ATP8B2 HSPH1 MDK FGF7 CLUL1 ZC3H8 SEMA3C CD109 CHODL TUSC3 LCN6 ESCO2 LBP KCNH2 SFRP1 PALM MCTP1 ACKR1 CYP4X1 RND3 SLC6A7 VWA5B1 LRRN4CL ANPEP DLGAP1 TUBA1A ADAMTS2 C1QTNF12 FAM153A RHBDL2 HGD FAM180A FOXI1 SNX22 CDH15 MAB21L4 GTF2IRD2 OLFML2B PTPRZ1 TMEM52 CCDC3 MFGE8 CRYM TSC22D3 SYT12 TNFSF15 SOAT1 HES4 RGS13 TBX3 L1CAM LYPD5 FJX1 NIM1K SOX4 ELOVL2 TMEM119 NBL1 FMO3 TACC1 LRRC31 ISG15 CACNB1 PXDNL SLC12A1 RIN1 TPSAB1 ITGA5 ALKBH6 ZSWIM9 IGFBP7 GJB3 SPTSSB DDR2 ADORA1 PPP1R14C NANOS1 GALNT7 ALDH1A3 ENC1 ARRDC2 MXRA7 ADCY5 PCDHGA8 DKK3 ADAM23 FSTL3 PLAT SUSD2 NMUR1 TNFSF8 SMO PHLDB1 TRDN KHK CPA3 CHI3L2 PMP22 CRTAC1 TIMP2 SUSD5 BCAN NPY1R GATD3 TMEM213 LYPD1 TPSB2 MASP1 HSPB1 ABCB1 EIF2B3 SYNM INHBA PTH2R CACNA2D1 VN1R1 PLCB4 EMILIN1 HCAR2 RGS11 STK32A SLC1A3 CCDC8 CAPN6 TSHR LAMB1 TRIM9 EPS8L1 PGM5 ANGPTL1 GPR27 PLP1 WTIP VSNL1 SESN2 HRCT1 SCGN HSD11B1 CX3CL1 MYOZ1 EFS RNASE7 ALOX15B LY6E MYEOV COL8A1 AKAP3 RAMP1 PAQR6 CITED4 DOCK11 DZIP1L ALDH4A1 SCG2 SVEP1 LINGO4 ECSCR HMGCLL1 CDH3 SLC47A1 RHOJ CFTR DACH1 CAV1 SPATA25 TNFRSF10C TSPAN11 PHLDA3 KIAA1958 MINAR1 TSPAN1 PRR5-ARHGAP8 STXBP6 TSPAN8 FMO1 KRT15 FAM221B REDIC1 SLC35D4 CST3 EPHA7 GATM SLC4A3 TDRD1 AMTN TEC IER5 GCLM CLXN ITPRID1 OLFM2 NPR1 LGALS1 CKMT2 SAA2 MFSD2A MYCT1 CNR1 COL15A1 TAS1R3 CDH19 SLC9B2 P3H2 FUT8 MSRB3 LRRC39 CST4 SLC22A10 ADRB1 HAP1 FZD1 DCLK3 PMEPA1 SNCG SMIM1 CENPW ABCC1 MATN4 ADGRG2 GLRA3 EPHA3 PTCH2 SLC26A4 C1orf116 ERC2 ENPP3 ADAP1 PLEKHG1 AEN DOC2B HDGFL3 CFAP73 TEK COL4A5 RDH5 DEPDC1B FAS IRX6 ASB9 GZMK LRFN4 CHRD TRIM55 PLAC9 LFNG B4GALNT4 LYPD6B ROPN1 GABRB3 PRR15L SPATA32 SCN2B SCN3A TMTC1 DOK1 FAM47E ANXA8 OMD COL23A1 MRGPRF AKR1C2 EFCAB5 NME5 MTHFD1L GLT8D2 ADHFE1 ISYNA1 MDGA1 CCL20 ZBED2 RXRG C1QTNF7 FBLN1 KIAA1755 MROH7 ESPN DUSP9 NXPE1 SPATA9 FBLN2 CCR10 TMEM132C ARHGEF6 MMP28 AOC3 SCPEP1 PLXDC1 ADAMTSL2 ZFAND5 GPR156 CMTM3 SRCIN1 NTN4 ADAM33 CCL28 ARHGEF25 MX1 PDE2A IFI6 NLRP3 ZP2 BPIFB1 CDKL3 GABRP KCTD12 ST3GAL4 MCAM PLCD3 TNIP3 TNNT3 CMTM5 BNC1 PRKACB DRAXIN FHL1 C7 CYP2S1 NID1 PAK6 PAPSS2 CA3 CDO1 SCN9A B3GNT3 UCHL1 CLEC3B POMC CES1 CYTL1 SCML2 DCHS2 GPRC5D ANTXR1 SHC3 LOXL1 RAP1GAP HSD17B2 COMP NLGN4X AGMO FES ADORA2B SMIM3 SLC12A2 CNTFR COLEC11 LCN1 LRP1 BARX1 SOCS2 ZNF827 PXDC1 GDAP1L1 HYAL2 TCHH DKK2 PI3 SLC4A11 GRIN2A GRIN2C CXCL14 PLXNB1 DIO3 PHOSPHO1 CDH24 LOXL3 PPP1R1C BMP7 BPIFA1 TMEM176B GLYATL2 GALM TLR6 C14orf132 RUNX1T1 PLPP1 ATP6V0A4 MFAP4 LSAMP PYGL DIO2 TRIM36 GPR146 FOXA1 MEOX1 SLITRK2 COL4A6 PRB1 CHSY3 GAS7 ERICH3 LTBP2 LAMC3 PRKAG3 SLC13A3 ACP3 FABP7 TAMALIN IDO2 VWF RBM20 ARHGAP22 LETM2 SDC3 S100A6 PCDHB2 CRISPLD2 KIF21A CYBRD1 CAMK2B COL4A2 MAPK10 TFF3 MISP PRIMA1 NTRK2 PTCHD4 C1QTNF2 DYNC1I1 HTR4 MGST1 AKR1C3 KCNJ10 ADORA3 GFAP IGFN1 SHC4 PPFIA2 MKRN2OS NALCN AHDC1 BMERB1 CFI CEP41 DLG4 PRNP BCHE ITGB6 IGF2 THEM5 SMAP2 SACK1E AKR7L INPP5D CALML5 BMP2 SIAH3 MSLN CHGB CNTN5 STARD8 KCNC3 REM1 MDFI DUSP4 MS4A6A THBS4 ELAVL2 AMACR TBX21 TMPRSS11D GPC3 ITGB3 KLK7 ABCG2 TP53AIP1 PRICKLE2 LRRC4C MYOT RIMS4 ACSS3 MEIS3 C1orf54 DNAJC12 DSG3 A4GALT SCUBE1 SLC44A4 RELN APOE FDCSP TTN NAGS JAG1 PDE3A F3 INTS6L FSTL1 FAP CFAP20DC ST6GALNAC1 SCN7A PTK7 SEPTIN5 LSP1 FAM171B C1QA MMP7 MCHR1 NNMT ICAM5 TMEM158 OLFML2A PRCD CFAP300 CFB OGN HFM1 SLA CIT VIT LCN10 CCDC163 TENM4 NRP1 PPP1R36 SERPINB5 FAM221A NKAPL ASCL2 FBN2 FGR C1orf216 SCARA5 FRMPD1 TP63 FRZB FKBP10 QPRT GDF15 DPT MATN2 CACNA2D3 SLCO4A1 STON2 DPYSL2 TBC1D30 PDLIM4 RARRES2 LYSMD4 GOLM1 SPON1 GPNMB TIAM1 GDF10 COL4A1 FTCDNL1 GPR153 FREM1 CA8 GNRHR OPCML AKAP12 EFNB3 ECM2 GALNT17 HSD17B14 HSPB7 BBC3 TRIM29 GPT CCDC15 IFIT3 MAP2K6 SLC26A2 NES KCNK12 SCN4B RGS7BP SGCA MAP3K6 SCRG1 NGFR FUT9 IL12RB2 CLSPN UPP1 CATSPERT IL1B SDC1 SHOX2 CHRDL1 MT1F COL17A1 MIA NEGR1 ISLR FYB2 GYG2 PAPLN QSOX1 GMPR ADGRD2 DIPK2B CD163 FCRL6 COL5A2 SMOC2 AKR1C1 PMP2 SYN2 TNFRSF21 GPC1 SLC25A34 LOC102724594 PGR ARSI IGFBP6 ECRG4 GPSM1 ASPN FGFR1 SLC1A7 BPIFA2 CRB1 GPRC6A SOX11 C1QTNF3 KLHL30 TCIM CCND1 C1orf87 OR10AD1 CAV2 RENBP PRR4 SSTR2 ALAS2 HSPA12A LUM TMEM40 COL16A1 ITGA7 MAPT SERPINF1 STPG2 GNG2 CALCB CYP4F8 ZMAT3 EDIL3 PCSK5 SPC25 SLC38A5 ST6GALNAC2 MMP14 CCDC9B POGLUT2 SLC37A2 ACSM4 LRRC32 EIF3C FAM151A HHATL SACK1D FAM180B OLFM4 IGFBP2 ERN2 PCDHA4 SLC9A3 FAM186A TMEM132B SMCO4 TNFRSF10A MLIP MMP11 TTYH1 ASCL3 ADGRB2 SFN SLC15A3 TGM2 MRC2 HEATR4 THRB PLA2G4C NLRP6 KCNJ5 FSD2 PANX2 ETV4 PTH1R COL9A2 ATOH8 KRT6B DHCR24 SPECC1 CNGA1 HNF4G BLM PLIN4 DSC3 AFF2 REEP6 FHL5 RPL39L GPC6 GPR61 NAP1L3 TCF7L1 SAA1 HEYL COL7A1 CNTN3 MFAP2 NRG2 RANBP3L DHDDS SLC36A1 ITGA3 MAN1A1 TTC7B CAPN5 TRO OAZ3 C1QC CORO2A CRABP2 RASSF6 LRRTM1 GPR87 GBP6 CAVIN1 FHAD1 CLMP MERTK GSN SOD3 CMA1 SPARC DEPP1 S100A10 ADAM22 FBXL16 ARHGAP29 HUNK PHLDA1 GSTM5 APCDD1L OXGR1 CCN5 SDS PTCHD1 CXCL12 DNAJB1 AEBP1 SNAI2 DNAH8 TMEM231 PRB2 BHMT2 GADD45A GNAO1 H4C3 STMN3 PLAAT3 LRTM3 RTL5 CAVIN2 S100A14 PIK3C2G SPARCL1 CGREF1 ANO5 MEX3A RP1 DAB1 AARD C1R CYP24A1 F5 PARD6G EDA2R SAMHD1 CSN3 BDKRB2 RBMS3 BHLHE22 BMX DCN BST2 COXFA4L2 FRMD5 SOX2 PKP1 WIF1 SPINK6 XG NAT14 ITGA2 SYT11 PSCA EYA1 BBOX1 ANKRD37 POU5F1B RAPGEF4 LEPR CDH17 REEP2 BGN ALPL CABP4 KCTD17 IGSF1 CSDC2 ADGRB1 KRT19 PBOV1 VASH2 GJB5 CIB2 SIGLEC1 EHD2 LRP2 C11orf16 GPR34 NTNG1 CABCOCO1 IFI27 GDPD1 CNKSR2 CHEK1 TMEM200C SYT8 SLC43A1 RCN3 IL17RD TREX2 RBBP8 SRPX2 KCNK2 SCN2A LOXL4 RAMP3 LHX8 DNASE1L3 GFRA2 BOLA3 ELFN1 NOTCH1 GRAMD2A NRG1 CCDC170 CSPG4 MUC3A IGSF3 DACT2 MXRA5 FHDC1 SLC7A4 SEZ6L AGR2 OPRPN GIMAP8 MDM2 ROR1 FBXO24 INSYN1 ASPA PXDN NSG1 TRIM22 ENTREP1 PRSS12 ALDH1A2 CARD19 MMRN1 TRIM58 S100A2 EGFLAM PTGDS GGT5 CLEC11A CEL NOSTRIN HCRTR1 PKIB CD209 LIPJ OSR1 SLC39A2 AMPD1 SEMA6A RFLNA CECR2 NLN ACAN HEPACAM2 FAM107B NAP1L2 HES2 PTGES CLDN11 KCNS3 CA12 POSTN NPR3 MCC NOMO3 TMEM52B ERMN ALPK2 TFPI SLC35F1 MMP16 HDAC9 CCND2 ETV5 TLL2 CTSV CACNB2 ZNF467 CA11 C1S ZDHHC23 EEPD1 LOX ADAMTS15 PWP2 TIMP3 LAMB3 MT1M GRIN2B HEPACAM FOLR2 GRIK1 HBA1 A2M GLI1 CRLF1 GJA1 ELN SFRP4 NRP2 OLFML3 GPX3 MEI4 CTPS1 LTF RGS6 ADAMTS19 CALML3 SPRY4 DCUN1D3 SYNC FBXO10 PID1 NUDT11 COL14A1 KLHL14 SPHK1 SDK2 C1orf226 PLTP KBTBD12 ITIH5 ARHGEF39 AJUBA KY LIN7A STOM SPINK5 SLIT3 MSC SLC16A9 PNMA8B SLITRK5 RXFP4 RRAGD DNAJB7 KCNJ15 IL17RE CLVS1 IGFBP4 NCCRP1 CEACAM4 HRH1 LGR5 CCNO NUDT4 EDARADD RP1L1 KCTD1 TBX15 GFRA3 PRSS23 GRIP2 IRX1 FGF1 PROM2 TNR RHOV LRRC74A DSG1 MUC5B NTRK3 DEUP1 CYP4Z1 ADGRA2 ENDOU TMPRSS4 CYP4B1 KLRK1 ACKR4 PRDM6 POU2AF3 CADM3 CDH13 COL20A1 TIPARP GRAMD1C GFOD1 LAMA3 KCNK5 SLC2A13 ITGA10 LAMC1 MARVELD1 GREM2 FGF10 CHST7 SMC1B STXBP5L SELP GUCY1A1 RNF150 CMKLR1 NPPC JSRP1 UNC13C SPON2 SYPL2 MMP2 RADIL OXTR PLCH2 ZBTB7C ROPN1B ADAMTSL1 APBA2 CPE PGF FGF2 WNT5A RAD51 CPA4 STOX2 GNA14 SLC13A5 CYP26B1 PLS3 KCNG1 PBX4 TTC23L AGMAT DOC2A PYCARD MUC19 SLC35F3 TMEM154 ONECUT2 AMH

Column: 41536_2023_290_MOESM3_ESM.xlsx-Common_genes-Unnamed_2
Caption: involved in chronic IR-induced salivary dysfunction. Using Ingenuity Pathway Analysis (IPA) software, we identified 10**2**  Supplementary Data 2 - Pathway analysis
Genes (46): IGFBP4 LAMA1 MMP11 MMP2 ITGB3 NGFR EDNRA LAMC2 CXCL9 CCR5 MMP12 COL23A1 IL33R FN1 COL18A1 COL7A1 PDGFRB COL17A1 COL16A1 COL9A2 THBS2 LEPR A2M FGF1 MMP7 LAMA2 COL20A1 COL4A6 TGFB2 FGFR1 TIMP2 PGF TGFB3 IL1RAPL1 LAMC3 COL8A1 AGT SDC1 COL6A3 LAMB3 MMP9 COL5A2 IGF2 COL4A5 LBP MMP16

Column: 41536_2023_290_MOESM3_ESM.xlsx-Common_genes-Unnamed_3
Caption: involved in chronic IR-induced salivary dysfunction. Using Ingenuity Pathway Analysis (IPA) software, we identified 10**2**  Supplementary Data 2 - Pathway analysis
Genes (76): CDH8 SEMA3D WNT7B CDH13 SYT7 DLG4 NLGN1 ADAMTS3 CDH3 MMP2 KCNJ12 NRXN2 CXCL12 GNAO1 NGFR UNC5B NGF CDH6 MMP11 COMP THBS4 EPHA5 ARHGEF15 MMP16 GNA14 SEMA3E NTRK1 PRKACB CDH11 NRXN1 SYT14 SEMA3B PGF NLGN4X ADAM22 PAK5 ITGA2 L1CAM ADAMTS8 BMP7 SYT8 NLGN2 CDH24 GRIN2A GLI3 ADAMTS15 GLI2 ADAM33 SEMA6D NECTIN1 MMP12 PLXNB1 CAMK2B NRP1 NTRK2 GRIN2C MMP9 CDH1 PLCD4 FZD1 ITGA3 ADAM23 MMP7 PAPPA PLCH2 CDH15 EFNB3 THBS2 SNAP25 ADAMDEC1 NFATC4 CDH19 CACNB1 PAPPA2 EPHB3 PLCD3

Column: 41536_2023_290_MOESM3_ESM.xlsx-Common_genes-Unnamed_4
Caption: involved in chronic IR-induced salivary dysfunction. Using Ingenuity Pathway Analysis (IPA) software, we identified 10**2**  Supplementary Data 2 - Pathway analysis
Genes (57): ITGA2 SFRP1 PTH1R DCN CCL28 MMP7 DLX5 SMAD9 ACAN CLDN10 HTRA1 CX3CL1 CCL22 CCN4 PGF MMP11 FRZB GLI2 NFATC4 FN1 SELP FGFR3 SFRP5 FGFR1 CLDN11 ITGA3 CXCL14 THY1 ITGB3 IL1RAPL1 BMP7 FZD1 CCL18 CXCL12 NGFR WNT7B ALPL SOX9 MMP9 CXCL9 DKK3 SPP1 MMP16 MMP12 JAG1 TCF7L1 MMP2 SFRP4 SFRP2 NOTCH1 SDC1 CLDN1 CCL20 GLI3 IL33R DKK2 SMAD6

Column: 41536_2023_290_MOESM3_ESM.xlsx-Common_genes-Unnamed_6
Caption: involved in chronic IR-induced salivary dysfunction. Using Ingenuity Pathway Analysis (IPA) software, we identified 10**2**  Supplementary Data 2 - Pathway analysis
Genes (49): COL4A5 MMP2 FGF1 BAX MMP16 IGF2 PGF A2M LRP1 COL8A1 COL16A1 LAMC1 FGF2 ITGB3 LAMA2 LAMB3 LBP LAMC3 SDC1 COL5A2 COL18A1 IL1B NGFR COL9A2 TIMP3 LAMC2 COL4A6 COL23A1 CALML5 TIMP2 COL17A1 LEPR LAMA1 COL4A2 COL20A1 FGFR1 MMP28 LAMB1 COL12A1 MMP11 COL15A1 FAS COL7A1 LAMA3 IGFBP4 COL4A1 MMP7 PIK3C2G MMP14

Column: 41536_2023_290_MOESM3_ESM.xlsx-Common_genes-Unnamed_7
Caption: involved in chronic IR-induced salivary dysfunction. Using Ingenuity Pathway Analysis (IPA) software, we identified 10**2**  Supplementary Data 2 - Pathway analysis
Genes (88): SEMA6A ITGA3 NLGN4X MAPT THBS4 EPHA7 EPHB3 CAMK2B MMP11 GNAO1 PAK6 ADAM22 GNA14 NLGN1 CDH3 MMP28 ARHGEF6 STXBP6 SHC3 WNT5A LRRC4C PIK3C2G SYT8 PGF EPHA3 ITGA5 SEMA3C GRIN2C SYT12 SLIT3 CDH17 SMO ADAM33 GLI1 ADCY3 GNG2 PLXNB1 DAB1 CXCL12 BMP2 CACNA2D1 SYN2 PTCH2 RELN PLCB4 DPYSL2 DLG4 CDH24 PRKACB FES GRIN2B ITGA2 CDH19 PLCD3 FGR ADAMTS19 ADAMTS2 ADCY5 EFNB3 CACNB1 PLCH2 NRP2 CDH15 ADAM23 BMP7 FZD1 APOE SYT11 CDH13 GRIN2A NGFR MMP7 MMP16 NRP1 L1CAM COMP CALML5 TUBA1A LRP1 NTRK3 MMP14 MMP2 ADAMTS15 NTRK2 NTN4 NTNG1 SNCG TIAM1

Column: 41536_2023_290_MOESM3_ESM.xlsx-Common_genes-Unnamed_8
Caption: involved in chronic IR-induced salivary dysfunction. Using Ingenuity Pathway Analysis (IPA) software, we identified 10**2**  Supplementary Data 2 - Pathway analysis
Genes (60): SFRP1 TCF7L1 CCN4 ALPL JAG1 CXCL14 RARRES2 CALML5 DKK2 SMO FRZB SELP MMP11 DKK3 FGFR1 SFRP2 NOTCH1 WNT5A LRP1 CXCL12 MAP2K6 MMP7 CX3CL1 PIK3C2G SDC1 SPHK1 CLDN11 ACAN FGF2 SDC3 NGFR DCN SFRP4 DDIT4 TIMP3 MMP2 IL1B FZD1 ITGA2 PGF PTH1R PRKAG3 DDR2 ITGA5 CCL20 GSN BMP2 PTCH2 BMP7 MMP14 CCL28 HRH1 GLI1 ITGA3 MAPK10 MMP16 CTSK MMP28 WIF1 ITGB3

Column: 41536_2023_290_MOESM4_ESM.xlsx-Human_SMG_Upstream_Regulators-Upstream_Regulator
Caption: our prediction of upstream regulators to growth factors, receptors, and transcription factors (Supplementary Table **3**)  Supplementary Data 3- Upstream Regulator Analysis
Genes (72): TGFB2 TP63 CDK1 MSTN IGF2 MYBL2 TFAP2A TGFB3 ETV5 IL13RA2 PITX2 JAG1 ZBTB7C AGT ROR1 TP73 PGF KLF2 E2F7 SOX9 CDKN1A NKX3-1 NTRK2 FGFR3 NTRK1 NOSTRIN BARX1 BHLHE22 NGF TFAP2E FGF1 TFAP2B SFRP4 SNAI1 PTN FGF10 ALX4 JAG2 FGFR1 PTH1R TRIM29 HIC1 TWIST2 GATA2 GPR87 SNAI2 FGF7 GLI2 EGR2 FOXI1 TFAP2C TBX2 ETV4 MYOCD CLEC11A SSTR2 SMAD6 NGFR SFRP2 ID4 BMP7 NOTCH1 SFRP1 CCL18 SPP1 VDR GLP1R TBX18 ITGB3 EHF TSHZ3 CX3CL1

Column: 41536_2023_290_MOESM4_ESM.xlsx-Human_PG_Upstream_Regulators-Upstream_Regulator
Caption: our prediction of upstream regulators to growth factors, receptors, and transcription factors (Supplementary Table **3**)  Supplementary Data 3- Upstream Regulator Analysis
Genes (47): SOX2 IL1B INHBA FGF1 CX3CL1 F3 NGFR BMP2 NTRK2 NTRK3 NOTCH1 ITGA5 IGF2 SFRP2 GLI1 FGFR1 MDM2 CXCL12 TP63 IRX1 SNAI2 NOSTRIN ETV5 JAG2 DDR2 LRP1 ETV4 CCND1 FGF2 PTCH2 TFAP2C CNR1 FOXA1 BMP7 FGF10 ITGB3 SPHK1 CAV1 PGF SOX4 JAG1 SMO NRG1 DACH1 GPC6 GDF15 F2R
